Gene lists read by software from the paper's tables and supplementary files (Rummagene). Names were converted to human gene symbols, whatever the organism studied; row order is not kept.

Genes (182): TSPAN7, MCPH1, OFD1, GPC3, DSCAM, ARHGEF9, EN2, MBD5, SCN7A, IL1RAPL1, CC2D1A, SLC9A6, L1CAM, MYT1L, SYN1, FLNA, GCK, MECP2, HARS2, ST3GAL3, ETHE1, DRD2, ARID1B, GABRB3, MED13L, MAOA, KIF1A, SYP, RAI1, ARX, CHD2, ASPM, CRBN, TSC2, DYNC1H1, RBFOX1, FANCB, UBE3A, DYRK1A, NSD1, ATP7A, HPRT1, SCN1A, AUTS2, KCNJ10, CHD8, CUL3, SMARCB1, KATNAL2, SMARCA4, ZDHHC9, PHF8, CNTNAP2, ASPA, MEF2C, GRIN2B, PCDHA13, DHCR7, HDAC4, ANK3, GK, HOXA1, PQBP1, ZNF711, KCNJ11, SLC9A9, SETBP1, ARID1A, EPB41L1, DCX, TUSC3, ANK2, ASMT, HUWE1, PACS1, HDAC8, EHMT1, IGBP1, TECR, MET, CASK, UPF3B, ZNF41, RPL10, TPH2, MED12, RELN, RPS6KA3, AP1S2, AGTR2, DLG3, PHF6, DKC1, DMD, MAP2K2, VPS13B, SRPX2, CLIC2, FGD1, CACNG2, NF1, BRWD3, NSUN2, NDP, GRIN1, SHANK2, CACNA2D3, FMR1, DEAF1, CNTN4, SMS, CTNND2, SLC12A6, CACNA1H, FTSJ1, CRADD, PAK3, NIPBL, SHANK3, FOLR1, GDI1, PORCN, ATRX, PCDHA1, ATIC, PTCHD1, BCL11A, CDH15, GRIP1, CPAP, BCORL1, PCDHA10, PRPS1, FOXP2, GRIA3, TRAPPC9, CHD7, SLC16A2, SOX3, ARHGEF6, CDKL5, FOXP1, NLGN3, SCN2A, AHI1, ZNF81, SMC1A, HEPACAM, NHS, OPHN1, TSC1, DMPK, NAA10, CACNA1C, MAGEL2, ELOVL4, MLYCD, ANKRD11, POGZ, MAN1B1, PTEN, ALDH5A1, KIRREL3, CUL4B, PCDH19, NRXN1, OCRL, NTNG1, SMARCA2, HSD17B10, HRAS, TBL1XR1, GRIK2, KDM5C, STIL, UBE2A, ADSL, ZNF674, AFF2, NLGN4X, TBC1D24, TMLHE
Column: MGG3-11-e2130-s001.docx-0-Gene; MGG3-11-e2130-s001.docx-0-Ensembl_ID
Caption: genes implicated in autism spectrum disorder (ASD) and in neurodevelopmental disorders, respectively (Supplementary Table **S1**)  Table S1 (a) Genes implicated in autism spectrum disorder and (b) in neurodevelopmental disorders analyzed in this study  Click here for additional data file

Genes (88): FKRP, TUFM, RTTN, TUBB3, MRPL3, GLUL, NFIX, MPDZ, CDON, TBC1D24, MEF2C, PEX10, PEX26, FLNA, CASK, MED12, VIPAS39, GPSM2, SNAP29, TCTN3, POMK, PEX19, ASPM, ABCD3, GLI3, CRPPA, ERCC1, TGIF1, RELN, POMGNT1, ABAT, B3GALNT2, TSC1, LAMC3, FOXG1, DOK7, DCX, STIL, PEX3, CEP152, RMND1, LAMB1, OCLN, POMT1, DYNC1H1, TSFM, PEX1, SHH, ARX, PEX14, SCN1A, WDR62, ASNS, PIK3CA, CPT2, FH, ATP6V0A2, PTCH1, DNM1L, AKT3, ERCC6, ZIC2, MLYCD, OFD1, ARFGEF2, DHCR24, FLVCR2, RAPSN, ERCC2, CNTNAP2, HCCS, SIX3, POMGNT2, SMC1A, PNKP, VPS33B, PEX13, GLI2, PIK3R2, TUBB2B, FMR1, POMT2, SRPX2, TUBA8, PEX5, FKTN, HUWE1, GJC2
Column: MGG3-11-e2130-s001.docx-1-Gene

Genes (90): MED12, ABCD3, GLUL, VPS33B, ERCC1, PIK3CA, GPSM2, ASPM, TUBB3, ARFGEF2, FLVCR2, POMGNT2, MLYCD, FKTN, POMT1, PEX2, RTTN, DNM1L, PAFAH1B1, CASK, RAPSN, SIX3, DHCR24, PEX10, PTCH1, RMND1, TUBA8, NFIX, POMT2, GLI2, CRPPA, TCTN3, SHH, POMK, VIPAS39, PEX3, ERCC8, PEX5, SNAP29, CEP152, FH, CDON, CPT2, ATP6V0A2, B3GALNT2, FOXG1, PEX16, SRPX2, HUWE1, MRPL3, TSC1, SLC25A19, SCN1A, MPDZ, TGIF1, FLNA, PEX1, CNTNAP2, LAMC3, IER3IP1, HCCS, FMR1, DCX, PEX26, ARX, TUBB2B, DOK7, SRD5A3, LAMB1, ERCC2, POMGNT1, WDR62, PNKP, AKT3, GLI3, SMC1A, PEX13, TBC1D24, RELN, GJC2, MEF2C, OFD1, OCLN, TUFM, TSFM, ABAT, DYNC1H1, PEX19, ERCC6, STIL
Column: MGG3-11-e2130-s001.docx-1-Ensembl_ID

Paper: PMC10094080
